Gene lists read by software from the paper's tables and supplementary files (Rummagene). Names were converted to human gene symbols, whatever the organism studied; row order is not kept.

Genes (12): LGMN, PLK1, HBB, KLKB1, CFTR, FAH, BCL11A, VEGFA, TTR, PAH, PCSK9, SERPINA1
Column: SMTD-10-2401632.nxml-Table_1-Target

Paper: PMC12825352
